Paper: PMC13744849
Source: Rummagene, which extracts columns of genes from supplementary tables. Genes are given as human symbols even where the study used another organism, and not in the table's order.

Column: mmc1.docx-1-Gene_Name
Genes (21): ATP1A2 SLC8A3 SLC8A2 SLC8A1 SLC24A1 ATP2A2 ATP1A3 ATP1B4 ACTB AQP11 AQP7 SLC8B1 AQP12A SLC24A2 ATP2A1 ATP2A3 AQP5 AQP1 ATP1A1 ATP1B3 AQP2
